Gene lists read by software from the paper's tables and supplementary files (Rummagene). Names were converted to human gene symbols, whatever the organism studied; row order is not kept.

Genes (12): BAG3 DES DSP FLNC LMNA MYH7 PLN RBM20 SCN5A TNNC1 TNNT2 TTN
Column: Table2.docx-0-Gene

Paper: PMC10722203
